Paper: PMC6378135
Gene lists read by software from the paper's tables and supplementary files (Rummagene). Names were converted to human gene symbols, whatever the organism studied; row order is not kept.

Column: v1.xml-Table_3-Targ_et
Genes (9): TACSTD2 EGFR FGF21 CD70 CD22 CD19 KCNJ4 TNFRSF8 ERBB2

Column: v1.xml-Table_4-Target
Genes (12): CD19 ENPP3 NCAM1 FOLH1 EGFR GPNMB SDC1 DLL3 CD22 ERBB2 CD37 CD33
